Source: Rummagene, which extracts columns of genes from supplementary tables. Genes are given as human symbols even where the study used another organism, and not in the table's order.

Genes (25): ALDOC AMPD3 ANGPTL4 ATP4A CA9 CXCR4 CYP26A1 ENO2 FOS GPR26 HTR5A KISS1R MYBPC2 NDRG1 NFATC4 NIM1K PCP4L1 PFKFB4 PLA2G4D PLOD2 PPFIA4 RORA SCNN1G SLC16A3 STC1
Column: oncotarget-07-24284.nxml--Gene_Name
Caption: a cohort of down-regulated genes whose transcription is further repressed by Rb-loss and hypoxia (**1**)  The top 25 up-regulated genes that are induced greater than 2-fold by a combination of loss of Rb and hypoxia when compared to negative controlsshRb-NHTR5APLOD2SLC16A3ATP4APLA2G4DNIM1CYP26A1CXCR4KISS1RANGPTL4GPR26MYBPC2FOSPPFIA4CA9NFATC4PFKFB4PCP4L1RORAAMPD3ALDOCENO2SCNN1GSTC1NDRG1

Paper: PMC5029701
